Paper: PMC11921509
Gene lists read by software from the paper's tables and supplementary files (Rummagene). Names were converted to human gene symbols, whatever the organism studied; row order is not kept.

Column: 13104_2025_Article_7173.nxml-Table_1-Characteristic
Genes (24): AKT1, APC, ARID1A, ARID5B, ATM, CDKN2A, CTNNB1, DMPK, EGFR, FBXW7, FGFR2, HRAS, KRAS, NRAS, PIK3CA, PIK3R1, POLD1, POLE, PPP2R1A, PTEN, RB1, RPL22, TP53, YES1
